Paper: PMC12081665 (part 2 of 7)
Source: Rummagene, which extracts columns of genes from supplementary tables. Genes are given as human symbols even where the study used another organism, and not in the table's order.

Column: 44321_2025_221_MOESM3_ESM.xlsx-Down_TF1-Ensembl_Gene_ID
Genes (962): ABCA5, ABCB5, ABCD3, ABCG2, ABHD13, ABHD17C, ABHD6, ABRACL, ACADSB, ACBD3, ACOT11, ACOT12, ACP5, ACSS1, ADAMTS14, ADCY5, ADGRA2, ADGRF4, AFMID, AGT, AKIRIN1, AKT1, ALDH1L1, ALDH5A1, ALDH6A1, ALG10, ALG10B, AMDHD2, ANG, ANGPT1, ANGPTL2, ANK2, ANKFY1, ANKH, ANKRD45, ANKRD6, ANKRD9, ANO5, ANXA10, ANXA9, AP1S2, APBA1, APLN, APOE, AQP11, ARHGAP9, ARHGEF10, ARHGEF6, ARL13B, ARMCX1, ARPIN, ASAH1, ASAP3, ASB9, ASIP, ASPNAT, ASS1, ASTE1, ATAD2, ATAD5, ATF2, ATG10, ATP13A3, ATP1A3, ATP6V0D2, ATP6V0E2, ATP7A, ATP8B2, ATXN3, AVPI1, AZIN1, B3GNT2, B4GAT1, BACE2, BANP, BARD1, BASP1, BCAS4, BCAT1, BCCIP, BCL2, BCO2, BEX4, BIRC5, BIRC7, BMP4, BNIP3L, BRCA1, BRI3BP, BRINP2, C14orf132, C1R, C1orf115, C1orf35, C2orf72, C2orf76, C3orf70, C4orf33, C4orf46, C5, C5orf22, C7orf57, CACNA1I, CADPS2, CALCRL, CAMK1, CAMK2N1, CAMK4, CARD16, CARS2, CAST, CBR4, CCDC121, CCDC160, CCDC43, CCDC69, CCDC74A, CCDC74B, CCDC78, CCDC85B, CCN3, CCNE1, CCSER1, CDC45, CDCA7, CDCA7L, CDK1, CDK15, CDKL2, CDKN2C, CDKN3, CDON, CDT1, CELF2, CENPA, CENPK, CENPM, CENPP, CENPQ, CENPU, CEP131, CEP19, CERS1, CETN3, CFAP300, CFAP61, CH25H, CHAC2, CHDH, CHLSN, CHMP2B, CHN1, CHORDC1, CHRM4, CHRNA7, CHST13, CHST6, CIAO2A, CISD2, CKS2, CLCN4, CLDND1, CLGN, CLN6, CMPK2, CNKSR2, CNTN3, COL14A1, COL22A1, COL28A1, COL5A2, COLGALT2, COMMD8, COPZ2, COQ7, COX17, CPA6, CPEB1, CPVL, CR1L, CR2, CRACR2B, CREG1, CRELD1, CRIPT, CRISPLD1, CROCC, CTHRC1, CTSF, CTSL, CTTN, CXCL12, CXCL14, CXCL16, CYBRD1, CYP2U1, DBI, DCDC1, DCHS2, DCK, DCLRE1A, DDC, DDN, DEFB1, DENND2A, DEPDC1, DEXI, DHFR, DHRS4, DHRS9, DIO2, DIPK2A, DIRAS2, DKK1, DMBX1, DMRT1, DMRT2, DNAAF11, DNAJC12, DNMT3L, DOCK11, DOHH, DOK4, DOK5, DPF1, DPYS, DSCC1, DSN1, DUOXA1, DUSP19, DUT, DYNC1I1, DYNC2H1, E2F2, E2F8, EBAG9, EDARADD, EEIG2, EFCAB10, EFCAB7, EFNB1, EIF4E, EIF4E3, EIF5A2, ELAPOR2, ELOVL4, ELOVL7, EME1, EML6, EMP2, ENDOD1, ENKD1, ENO2, ENO4, ENPP1, ENPP2, ENPP3, ENPP4, ENPP5, ENTHD1, ENTPD1, EPHA4, EPHA5, EPHX2, EPOR, ERI2, ESCO2, EVI5, EXO1, F2R, F3, FAAP24, FABP4, FAM110B, FAM111B, FAM114A1, FAM13C, FAM151B, FAM161A, FAM171B, FAM229B, FAM53B, FAM81A, FANCI, FAR1, FAT2, FAT3, FBXO10, FBXO15, FBXO25, FCRLB, FGF2, FIG4, FIGNL1, FLT3, FLYWCH2, FMO5, FN3KRP, FPGT, FRRS1, FRY, FRZB, FSTL4, FZD1, FZD8, G0S2, G2E3, GAB1, GABARAPL2, GALM, GALNT18, GALNT3, GAREM2, GASK1B, GATM, GBX2, GCNT3, GFM1, GGH, GINS2, GINS4, GK, GKAP1, GLE1, GLIS1, GLUD2, GMFG, GMPR, GNAL, GNAZ, GNB5, GOPC, GPBAR1, GPD2, GPM6B, GPNMB, GPR146, GPR156, GPR85, GPRASP2, GPRASP3, GPRIN3, GRAMD1B, GRAMD1C, GREB1, GRHL1, GRIA4, GRK3, GRN, GUCY1A1, GUCY1B1, GXYLT1, GXYLT2, GYG2, H1-5, H2AC13, H2AC21, H2AC25, H2AX, H2AZ1, H2BC13, H2BC18, H2BC21, H2BC26, H3C12, H3C13, HABP2, HADH, HAGHL, HAUS5, HCFC1R1, HDAC11, HDAC5, HDGFL3, HERC5, HEXB, HINT3, HLA-DMA, HLA-DRA, HLF, HMGB3, HMGN2, HMMR, HNRNPA0, HNRNPF, HNRNPLL, HOGA1, HOXB13, HOXD8, HOXD9, HPF1, HPSE, HRH2, HRK, HSBP1L1, HSD11B2, HSD17B2, HSD17B7, HSPA1B, HSPA2, HSPE1, HTR3A, HUNK, HYCC1, HYKK, IER3IP1, IFIT1, IFT80, IFTAP, IGDCC3, IGFBP1, IGFBP6, IL11RA, IL20RA, IL21R, IL22RA1, IL34, INSYN1, INTS13, IQCH, IQGAP2, IRX3, IRX6, ISG20, ISM1, ISOC1, ITGA4, ITGAX, ITK, ITPKB, JAKMIP1, JAM3, JDP2, KALRN, KBTBD3, KCNH2, KCNIP4, KCNJ11, KCNJ12, KCNK1, KCNK9, KCNV1, KCTD12, KCTD16, KCTD5, KGD4, KHK, KIAA1586, KIF26A, KIF26B, KIF5C, KIF6, KIF7, KLF15, KLF2, KLHL2, KPNA7, KREMEN2, KRT10, LAGE3, LAMA1, LAMA4, LCN2, LENG1, LEPROTL1, LGI3, LHX2, LIG1, LIN7C, LMO4, LMX1B, LONP1, LPL, LRCH2, LRP3, LRRC32, LRRC34, LRRC4, LRRC45, LRRC51, LRRC58, LRRC75A, LRRCC1, LRRIQ3, LRRN1, LRRN3, LSM3, LSM5, LUM, LUZP2, LXN, LY96, LYNX1, LYPD6, LYSET, LZIC, MACROH2A2, MAD2L1, MAGEE1, MAN1A1, MAP2K6, MAP3K12, MAP9, MAPK4, MAPRE2, MASP1, MAST1, MAT1A, MBOAT2, MCF2, MCIDAS, MCM10, MCM2, MCM3, MCM4, MCM5, MCM6, MCM7, MCOLN2, MED12L, MED21, MED30, MELTF, MFSD1, MGARP, MGAT4A, MGAT5, MGST3, MID1, MID1IP1, MIS18A, MME, MMGT1, MMP16, MMP2, MMP9, MND1, MNS1, MOB1A, MPND, MPP2, MRO, MRPL35, MRPL40, MRPS26, MSH2, MSH6, MSX1, MUTYH, MX2, MXD3, MYB, MYCT1, MYH15, MYO18A, MYOM2, MYOZ3, MZT1, NAA16, NASP, NCALD, NDRG4, NEBL, NEIL3, NEMP2, NEURL1, NEURL1B, NHERF1, NINJ2, NIPA1, NIPAL3, NLRP11, NMU, NPC2, NPHP1, NPPC, NPY4R, NPY5R, NRGN, NRIP3, NSL1, NT5M, NUDT1, NUDT10, NUDT16L1, NUDT2, NUDT7, NUF2, OGDHL, ORC6, OSBPL6, OSGIN1, OSTF1, OSTM1, OTUD1, OTULINL, OVGP1, OXCT1, OXGR1, PAIP2B, PALD1, PALM, PAM, PAQR3, PASK, PBK, PCLAF, PCNA, PCOLCE2, PCSK1, PCYOX1L, PDE1B, PDGFD, PDGFRL, PDIA6, PDLIM3, PDZRN3, PECR, PEX11A, PFKL, PGR, PHEX, PHGDH, PIERCE1, PIK3AP1, PIK3IP1, PKD1, PKHD1L1, PKIB, PKMYT1, PLA1A, PLCD1, PLCE1, PLCG2, PLCL1, PLD1, PMP22, PNLIPRP3, POLD1, POLR3K, POMP, POPDC2, POU3F2, PPEF1, PPFIA4, PPFIBP2, PPID, PPM1E, PPM1H, PPP1CC, PPP1R16B, PPP1R26, PPP1R3C, PPP1R3G, PPP2R2B, PPY, PRDM6, PRDX3, PRELID3B, PREX1, PRIMPOL, PRKAR2B, PRKCE, PRKCH, PRKG1, PROCR, PROK2, PROS1, PRPS2, PRR5, PRUNE2, PSIP1, PSMC3IP, PTEN, PTGES, PTH1R, PTPN11, PXMP4, PXYLP1, RAB2A, RAB32, RAB33B, RAB38, RAB6B, RAD51AP1, RADX, RAET1E, RAET1G, RAI2, RARB, RARRES1, RASGRP1, RASGRP3, RASL11A, RB1CC1, RBIS, RBL1, RBPMS2, RCN2, RECQL4, REEP1, RET, REXO5, RFC3, RFC5, RGN, RGS16, RGS2, RGS4, RHOBTB2, RIDA, RIMBP2, RIMS2, RMC1, RMI2, RNASEH2B, RNASEL, RNF125, RNF166, RNFT2, ROM1, RORA, RPA3, RPE, RPL39L, RPP25, RRAGD, RRM1, RRM2, RSBN1L, RTL9, RTN4R, RUMY1, RUMY2, RUMY4, SALL2, SAMD11, SAMD15, SAMD5, SCARB1, SCD5, SCIN, SCOC, SCPEP1, SCUBE2, SEC23B, SELENOH, SELENOP, SEMA3D, SEMA3E, SEPHS2, SEPTIN3, SEPTIN5, SERGEF, SERTAD4, SFRP4, SGO2, SGTB, SH3BP5, SHISA3, SIPA1, SIVA1, SKAP2, SKIC3, SLAIN1, SLAMF7, SLC15A4, SLC18B1, SLC19A2, SLC19A3, SLC22A11, SLC22A17, SLC23A2, SLC25A18, SLC25A27, SLC25A42, SLC27A2, SLC2A13, SLC2A2, SLC30A9, SLC35A3, SLC37A2, SLC39A11, SLC40A1, SLC45A2, SLC47A1, SLC6A15, SLC6A17, SLC9A2, SLC9A4, SLC9A9, SLCO5A1, SLF1, SLF2, SLITRK5, SLX9, SMAD6, SMAD9, SMCHD1, SMCO4, SMIM1, SMIM14, SMIM30, SMPD1, SMPDL3A, SMPDL3B, SNAPIN, SNX22, SORBS3, SORD, SPA17, SPAG16, SPC25, SPIN2A, SPIN4, SPOCK1, SPON2, SPRING1, SPX, SRPX, SS18L2, ST14, ST3GAL4, STAMBPL1, STEAP2, STON1, STOX2, STX12, SUCLA2, SUCNR1, SUDS3, SULT1C2, SUN3, SUSD5, SV2B, SVEP1, SYNM, SYT11, SYTL2, SYTL4, TAF9B, TAGAP, TANGO2, TBC1D30, TCEAL3, TCEANC2, TCIRG1, TCN2, TDP2, TDRD3, TEDC2, TEX15, THAP10, THOC7, THUMPD3, TIMM8A, TIPE3, TIPIN, TK1, TLCD4, TLL1, TLR3, TM4SF4, TM6SF1, TMA7, TMCC2, TMED7, TMEM106C, TMEM107, TMEM121, TMEM192, TMEM231, TMEM255A, TMEM273, TMEM37, TMEM38B, TMEM68, TMEM70, TMEM71, TMEM87B, TMEM98, TMT1A, TMT1B, TMTC3, TNFRSF11A, TNFSF13B, TOM1L2, TONSL, TOR3A, TP53INP1, TPPP, TRABD2A, TRAM1L1, TRAPPC6A, TRIM36, TRIM45, TRIM63, TRMT1L, TRPM6, TRPV2, TSHZ1, TSPAN17, TTC39B, TTPA, TTYH2, TUB, TVP23B, TWSG1, TXK, TXNDC16, UBE2D1, UBE2W, UFL1, UGT3A2, UGT8, UMAD1, UNG, UPK1B, UQCC3, USP18, USP51, UST, VASH2, VLDLR, VNN1, VNN2, VPS41, VSIR, VSTM4, VWA5A, WDHD1, WDR17, WDR31, WDR54, WDR76, WDSUB1, WNK2, WNT10A, XK, XTBD1, YIPF6, ZBED8, ZCCHC9, ZDHHC11B, ZDHHC13, ZDHHC23, ZDHHC7, ZGRF1, ZNF214, ZNF25, ZNF287, ZNF365, ZNF385B, ZNF396, ZNF525, ZNF546, ZNF620, ZNF681, ZNF704, ZNF730, ZP1, ZWINT

Column: 44321_2025_221_MOESM3_ESM.xlsx-Up_TF1-Gene_name
Genes (244): ADAMTS5, ADGRE2, ADGRF1, ADRA1B, AHRR, AKR1B10, AKR1B15, AKR1C1, ALDH1A3, ANKHD1-EIF4EBP3, ANKRD34B, AP3B2, AREG, ARHGAP31, ARID1A, ARID3B, ASB2, ATF3, ATF7, ATN1, AVL9, BAAT, BCORL1, BEAN1, BICRA, BMAL1, BMF, BRSK2, BSN, C1orf116, C2CD4A, CA12, CALB2, CCNK, CEACAM19, CELSR3, CEMIP, CFP, CHGB, CHRNB2, CKMT1A, CKMT1B, CLMN, CNTN1, COL24A1, COLEC10, CORO2B, CPEB2, CRABP2, CREB5, CSF2, CTAGE8, CX3CL1, CXCL2, CXCL8, CYP27C1, DCAF4L1, DDR2, DIRAS1, DISP2, DNAH1, DNAH17, DNHD1, DSCAML1, DUSP5, EFCAB5, EFHB, EFNA1, EGR1, EGR2, EHD2, EID3, EP300, EP400, ERBB4, FAM222B, FBXO36, FGF5, FGFBP1, FIGN, FOSB, FXYD2, GALNT9, GATAD2B, GDF5, GJB4, GNG4, GOLGA7B, GPR183, GPR21, GUCY1A2, HIC2, HIPK2, HIVEP1, HIVEP2, HMGA2, INHBB, IQCN, ITGA11, KCNJ16, KCNK3, KDM6B, KLF4, KLRC1, KMT2A, KMT2C, KMT2D, KRT81, KRTAP2-3, KSR2, LHX1, LIPG, LRRC69, LRRN4, LSMEM1, LY6K, MAP3K9, MAPK11, MAPK8IP2, MAPT, MARCHF4, MBD6, MEFV, MGAT5B, MICAL2, MN1, MT-ATP6, MT-CYB, MT-ND1, MT-ND2, MT-ND4L, MUC1, MUC19, MYO1G, NAV1, NFAT5, NFATC2, NFIC, NHSL3, NLGN1, NOG, NPIPB4, NPTX1, NTNG1, ONECUT2, OR4F15, PAPPA, PAX8, PCDHGA10, PCDHGA11, PCDHGA12, PCDHGB4, PCDHGB7, PDE6G, PDZK1, PGM2L1, PIWIL4, PKHD1, PLB1, PLEKHH1, PLLP, POLR2A, POM121C, POU2F2, POU5F1, PPP1R13L, PRDM1, PROSER1, PRRC2C, PSG3, PSKH1, PTCHD4, PTPN23, PYGM, RAB39A, RAB40AL, RAPH1, RELL2, RELN, RERE, RFX7, RHOF, RIPOR1, RNF144B, RTN2, RUNDC3A, RUNX1, S100A1, SCG2, SCG3, SCN2A, SCN3B, SCNN1A, SEMA7A, SETBP1, SFN, SH2D3A, SIX2, SLC10A5, SLC14A1, SLC22A1, SLC6A9, SLPI, SNAI1, SOX5, SPEN, SPINT2, SPOCK2, SPRY4, SRCAP, SRRM2, STPG4, SYP, TANC2, TAS2R30, TAS2R43, TBX19, TET3, THBD, TINAG, TMEM121B, TMEM178B, TMEM196, TMEM198, TNC, TNFSF18, TNRC6B, TP53INP2, TTC29, TTC36, UNC13A, UNC5A, VGF, VSIG1, WNT7B, ZBED3, ZBTB7C, ZFHX3, ZFP36, ZFP36L1, ZHX2, ZMAT1, ZNF469, ZNF474

Column: 44321_2025_221_MOESM3_ESM.xlsx-Up_TF1-Ensembl_Gene_ID
Genes (236): ADAMTS5, ADGRE2, ADGRF1, ADRA1B, AHRR, AKR1B10, AKR1B15, AKR1C1, ALDH1A3, ANKHD1-EIF4EBP3, ANKRD34B, AP3B2, AREG, ARHGAP31, ARID1A, ARID3B, ASB2, ATF3, ATF7, ATN1, AVL9, BAAT, BCORL1, BEAN1, BICRA, BMAL1, BMF, BRSK2, BSN, C1orf116, C2CD4A, CA12, CALB2, CCNK, CEACAM19, CELSR3, CEMIP, CFP, CHGB, CHRNB2, CKMT1A, CKMT1B, CLMN, CNTN1, COL24A1, COLEC10, CORO2B, CPEB2, CRABP2, CREB5, CSF2, CX3CL1, CXCL2, CXCL8, CYP27C1, DCAF4L1, DDR2, DIRAS1, DISP2, DNAH1, DNAH17, DNHD1, DSCAML1, DUSP5, EFCAB5, EFHB, EFNA1, EGR1, EGR2, EHD2, EID3, EP300, EP400, ERBB4, FAM222B, FBXO36, FGF5, FGFBP1, FIGN, FOSB, FXYD2, GALNT9, GATAD2B, GDF5, GJB4, GNG4, GOLGA7B, GPR183, GPR21, GUCY1A2, HIC2, HIPK2, HIVEP1, HIVEP2, HMGA2, INHBB, IQCN, ITGA11, KCNJ16, KCNK3, KDM6B, KLF4, KLRC1, KMT2A, KMT2C, KMT2D, KRT81, KRTAP2-3, KSR2, LIPG, LRRC69, LRRN4, LSMEM1, LY6K, MAP3K9, MAPK11, MAPK8IP2, MAPT, MARCHF4, MBD6, MEFV, MGAT5B, MN1, MUC1, MUC19, MYO1G, NAV1, NFAT5, NFATC2, NFIC, NHSL3, NLGN1, NOG, NPIPB12, NPIPB4, NPTX1, NTNG1, ONECUT2, OR4F15, PAPPA, PAX8, PCDHGA10, PCDHGA11, PCDHGA12, PCDHGB4, PCDHGB7, PDE6G, PDZK1, PGM2L1, PIWIL4, PKHD1, PLB1, PLEKHH1, PLLP, POLR2A, POU2F2, POU5F1, PPP1R13L, PRDM1, PROSER1, PRRC2C, PSG3, PSKH1, PTCHD4, PTPN23, PYGM, RAB39A, RAB40AL, RAPH1, RELL2, RELN, RERE, RFX7, RHOF, RIPOR1, RNF144B, RTN2, RUNDC3A, RUNX1, S100A1, SCG2, SCG3, SCN2A, SCN3B, SCNN1A, SEMA7A, SETBP1, SFN, SH2D3A, SIX2, SLC10A5, SLC14A1, SLC22A1, SLC6A9, SLPI, SNAI1, SOX5, SPEN, SPINT2, SPOCK2, SPRY4, SRCAP, SRRM2, STPG4, SYP, TANC2, TAS2R30, TAS2R43, TBX19, TET3, THBD, TINAG, TMEM121B, TMEM178B, TMEM196, TMEM198, TNC, TNFSF18, TNRC6B, TP53INP2, TTC29, TTC36, UNC13A, UNC5A, VGF, VSIG1, WNT7B, ZBED3, ZBTB7C, ZFHX3, ZFP36, ZFP36L1, ZHX2, ZMAT1, ZNF469, ZNF474

Column: 44321_2025_221_MOESM3_ESM.xlsx-Down_UOK120-Gene_name
Genes (906): ABCA12, ABCA5, ABCB5, ABCC2, ABCD3, ABCG2, ABHD13, ABHD6, ABRACL, ACADM, ACADSB, ACBD3, ACBD5, ACP5, ACSL3, ACSM3, ACSS1, ACSS3, ADAM22, ADAM23, ADGRB1, ADGRE2, ADGRL2, AFG1L, AGL, AGXT2, AJAP1, AK3, AK9, AKAP7, AKIRIN1, AKR1B10, AKR1B15, AKR1C1, AKR1C2, AKR1C3, ALDH1A1, ALDH1L1, ALDH5A1, ALDH8A1, ALG10, ALG10B, ALS2, AMACR, AMBP, AMDHD2, AMN1, ANGPT1, ANGPTL2, ANK2, ANKFY1, ANKRD10, ANKRD30B, ANO5, ANXA10, ANXA13, ANXA4, AP1AR, AP3S1, APBB1IP, APIP, APPBP2, APPL1, AQP11, AQP3, AQP9, ARHGAP28, ARHGEF6, ARL13B, ARL6, ASAH1, ASTE1, ATF1, ATF2, ATG10, ATG2B, ATP10D, ATP13A3, ATP1B1, ATP6V0D2, ATP6V1A, ATP6V1C1, ATP6V1F, ATP6V1G1, ATP7A, ATRNL1, ATXN3, B3GNT2, B3GNT5, B4GALT1, BAALC, BBIP1, BCAT1, BCAT2, BCCIP, BCL2, BDKRB2, BEST1, BET1, BEX4, BHLHE41, BIRC5, BKGD, BMERB1, BMP2K, BNIP3L, BORCS7, BPGM, BPNT2, BRI3, BRWD3, BTBD3, C10orf90, C14orf132, C17orf58, C1D, C1QTNF3, C1R, C1S, C1orf21, C21orf91, C2orf72, C3AR1, C4orf33, C4orf36, C4orf46, C5orf22, CAB39L, CACNA2D1, CACNB4, CALCRL, CAMK2D, CAMK2N1, CAPN3, CAPZA2, CARS2, CASD1, CAST, CATSPERG, CBR4, CCDC30, CCN5, CCPG1, CD164, CD22, CD302, CD55, CD63, CD9, CDC73, CDCA7L, CDK4, CDKL2, CEND1, CENPK, CENPP, CEP126, CEP19, CEP20, CERKL, CERS4, CFAP20DC, CFAP36, CFH, CHIC2, CHL1, CHMP2B, CHN2, CHORDC1, CHPT1, CIMAP3, CIPC, CISD2, CLCN4, CLCN5, CLDN12, CLDN2, CLDND1, CLEC2B, CLGN, CLU, CNNM1, CNTN6, COL28A1, COMMD8, COX20, CPEB1, CPVL, CR1L, CRACD, CREBL2, CREBRF, CREG1, CRISPLD1, CRYM, CSGALNACT2, CSTB, CTBS, CTNS, CTSA, CTSH, CTSK, CTSL, CUL4A, CXCL14, CYBRD1, CYP27A1, CYP2C9, CYP2U1, CYP4F11, DAAM1, DBI, DCAF17, DCK, DCLK1, DDT, DEFB1, DENND10, DIPK2A, DLG1, DLGAP1, DLL1, DMBX1, DNAAF11, DNAH12, DNTT, DOCK11, DOK5, DPP4, DPP7, DPY19L3, DRAM1, DSCC1, DTNA, DUSP19, DVL2, DYNC2H1, ECM1, EEA1, EEIG1, EEPD1, EFEMP1, EGFLAM, EIF4E3, EIF5A2, ELOVL4, ELOVL7, ENDOD1, ENO2, ENOPH1, ENPP3, ENPP4, ENPP5, ENTPD1, EPAS1, EPB41L4A, EPHA5, ESRRG, ETFRF1, EVI2A, EXOC6, F2RL1, F3, FAM114A1, FAM151B, FAM171B, FAM174B, FAM76A, FAM76B, FAM81A, FAM8A1, FAR1, FAT2, FBXO25, FBXO32, FBXO4, FCGR2A, FGA, FGF2, FKTN, FLCN, FMN1, FNIP1, FNIP2, FOXC1, FOXP2, FOXQ1, FREM2, FRRS1, FSTL4, FUT9, FYN, FZD1, GAB1, GALM, GAREM2, GCKR, GCLM, GCNT3, GDA, GEM, GFM1, GK, GLA, GLI1, GLMP, GLRX, GLT8D2, GM2A, GMCL1, GNAZ, GNPDA1, GNPTAB, GNS, GPNMB, GPR137B, GPR143, GPR146, GPR160, GPRASP3, GPRC5A, GPRIN3, GPX3, GREB1, GRN, GSAP, GSR, GSTM4, GTF2H2, GUCY1A1, GUCY1B1, GULP1, GXYLT1, HABP2, HBP1, HCFC1R1, HDDC2, HEXA, HEXB, HGD, HIF1A, HINT3, HLF, HMOX1, HNF4G, HNRNPF, HNRNPH2, HNRNPLL, HOGA1, HOOK1, HRH1, HRK, HS1BP3, HSBP1L1, HSD17B14, HSD3B7, HTRA1, HYCC2, ICA1L, IDH3A, IDI1, IDS, IER3IP1, IFI16, IFIT2, IFT80, IGSF1, IKZF5, IL1R1, IMPA2, INSIG2, INSR, IP6K3, IQUB, IREB2, IRF5, ITGAX, ITGB3, ITM2B, ITPR1, JPH1, KANSL1L, KATNAL2, KCNJ15, KCNK1, KCNS3, KCNV1, KCTD12, KCTD5, KEL, KIAA0319, KLHL12, KLHL24, KLHL4, KRT222, LACTB2, LAMA1, LAMP1, LAMP2, LAMTOR3, LCOR, LEF1, LEPROTL1, LGALS8, LIFR, LIMA1, LIMCH1, LIN7A, LIN7C, LMBRD1, LNPK, LONRF2, LRAT, LRCH2, LRRC37B, LRRC58, LSM3, LSM5, LSS, LXN, LY96, LYPD6, LYRM2, LYSET, LZIC, M6PR, MAF, MAGI2, MAN1A1, MAP1A, MAP2K6, MAP3K12, MAP9, MAPDA, MAPK3, MAPRE2, MAPT, MARCHF8, MBLAC2, MBNL3, MBOAT2, MBP, MCCC1, MCF2L, MCOLN1, MCOLN3, MCTP1, ME1, MED21, MEGF11, MERTK, MET, METTL21A, MFSD1, MFSD6, MGST2, MGST3, MIB1, MICU3, MIGA1, MIMS1, MINDY3, MLLT10, MLPH, MME, MMGT1, MMP1, MMP7, MNS1, MOB1A, MOB1B, MOB4, MOSPD1, MOSPD2, MPP7, MRPL35, MSH6, MSI2, MT1F, MT1X, MTFMT, MTPAP, MTRR, MTURN, MYLK, MZT1, NAB2, NAGLU, NAP1L2, NCALD, NCR3LG1, NDRG4, NEIL3, NEMP2, NEU1, NHERF1, NHLRC3, NIPA1, NIPAL4, NIPSNAP2, NME5, NNT, NOX4, NPC1, NPC2, NPFFR2, NPY1R, NPY5R, NR1H4, NR3C2, NSL1, NSMAF, NTAN1, NUDT21, NXPE3, NXT2, OGDHL, OLFML3, OSBPL1A, OSCP1, OSGIN2, OSTM1, OTUD1, OXCT1, P2RX4, PANK3, PAQR3, PAQR5, PARD6B, PBK, PCGF5, PDE4D, PDGFD, PDHX, PDIA6, PDIK1L, PDK3, PDK4, PECR, PELI2, PEPD, PEX11A, PFKFB2, PGAP4, PGGT1B, PHACTR1, PHC3, PHEX, PHF7, PIK3AP1, PIM1, PIP4P2, PIP5K1B, PIR, PKD2, PKDCC, PLA1A, PLA2G4A, PLA2R1, PLAAT3, PLAAT4, PLBD1, PLCD4, PLD1, PLEKHH2, PLEKHM1, PLEKHO2, PLOD2, PLPPR5, PNLIPRP3, POLR2M, POMP, POPDC3, PPARGC1A, PPFIBP2, PPIC, PPIF, PPM1H, PPP1CC, PPP1R1A, PPP1R9A, PPP2R2B, PPT1, PRDX3, PRELID3B, PRKAR2B, PRKCH, PRKG1, PROS1, PRR5L, PRRG4, PRXL2C, PSG1, PSG3, PSG5, PSMG1, PTEN, PTGER2, PTGES, PTGR1, PTGS2, PTH2R, PTPN11, PTPRJ, PTPRR, PURG, PXYLP1, PYGO1, RAB10, RAB15, RAB27B, RAB2A, RAB31, RAB32, RAB33B, RAB38, RAB3IL1, RAB7A, RABL2B, RAD51B, RAP2A, RAP2C, RARB, RASSF6, RAVER2, RBBP4, RBM47, RCBTB1, RCN2, RENBP, REPS2, REST, RGL1, RGS14, RGS17, RHOQ, RIMOC1, RIT1, RMC1, RNASEL, RND3, RNF103, RNF130, RNF5, RNFT2, RNLS, RNMT, RORC, RPP25, RPS6KA3, RRAGC, RRAGD, RUFY3, SALL1, SAMD5, SAMD8, SAT1, SAT2, SC5D, SCAMP1, SCARB2, SCD5, SCIN, SCOC, SCPEP1, SCRN3, SDCBP, SDHD, SEC23B, SEC61A2, SEMA3F, SEPHS2, SESN3, SETDB2, SFRP4, SGPP1, SH3BP5, SHISA4, SIGLEC9, SKAP2, SKIC3, SLBP, SLC11A2, SLC12A2, SLC15A4, SLC16A10, SLC16A12, SLC16A7, SLC17A3, SLC18B1, SLC19A2, SLC19A3, SLC22A15, SLC22A23, SLC23A1, SLC25A14, SLC25A16, SLC25A33, SLC2A13, SLC2A2, SLC2A3, SLC30A4, SLC30A7, SLC30A9, SLC34A1, SLC35A3, SLC35F5, SLC36A1, SLC38A6, SLC39A1, SLC39A11, SLC3A1, SLC41A2, SLC43A3, SLC44A5, SLC46A3, SLC47A1, SLC49A4, SLC4A10, SLC4A4, SLC66A3, SLC6A12, SLC6A15, SLC6A6, SLC6A8, SLC7A7, SLCO4C1, SLITRK4, SMIM10, SMIM14, SMIM30, SMPDL3A, SMTNL2, SNAPC1, SNX10, SNX13, SNX18, SNX2, SNX30, SNX8, SOAT1, SOD2, SOX6, SP140, SPART, SPATA12, SPATA13, SPATA6, SPATA7, SPG21, SPINK13, SPP1, SPRING1, SPSB1, SPTLC3, SQSTM1, SRPX, SRPX2, ST3GAL4, ST3GAL6, ST8SIA4, STAM, STARD4, STAT2, STEAP2, STK3, STK33, STOM, STRIP2, STUM, STX12, STX7, SUCLA2, SUCNR1, SUDS3, SULT1A1, SULT1A2, SULT1C2, SUSD4, SV2B, SYPL1, SYT11, SYT13, TBC1D7, TBCA, TCEAL1, TCN2, TCP11L2, TDP2, TFE3, TFEC, TGFBR3, THAP5, THOC7, THUMPD3, TIMM10B, TLCD4, TLR3, TM4SF19, TMED7, TMEM106B, TMEM140, TMEM144, TMEM150C, TMEM170B, TMEM192, TMEM200A, TMEM255A, TMEM273, TMEM33, TMEM37, TMEM38B, TMEM65, TMEM67, TMEM68, TMEM86A, TMEM87B, TMT1A, TMT1B, TMTC1, TMTC2, TMTC3, TNFAIP6, TNFAIP8, TNFRSF14, TNFSF10, TNFSF13B, TNIK, TOB1, TOMM20, TOP2B, TP53INP1, TPD52, TPP1, TRAM1, TRAPPC2L, TRIM69, TRMT1L, TRPM7, TRUB1, TSNAX, TSPAN12, TSPAN6, TTC39A, TTC39B, TTC8, TTLL6, TUB, TUSC3, TVP23B, TWSG1, TXN, TXNDC16, UAP1L1, UBE2B, UBE2D1, UBE2L6, UBE2Q1, UBE2R2, UBE2W, UBTD2, UFL1, UFM1, UGDH, UGT2A3, UGT3A2, UGT8, ULBP2, USP46, USP51, UST, UVRAG, VAT1, VAV3, VEGFB, VPS41, VWA5A, WASHC2A, WASHC2C, WASHC5, WBP2, WDFY1, WDR11, WDR19, WDR72, WDSUB1, XKR9, XTBD1, YIPF6, ZCCHC9, ZDHHC13, ZDHHC21, ZDHHC7, ZEB2, ZNF114, ZNF214, ZNF25, ZNF365, ZNF382, ZNF487, ZNF641, ZNF680, ZNF704, ZNF770, ZNRF2, ZZZ3

Column: 44321_2025_221_MOESM3_ESM.xlsx-Down_UOK120-Ensembl_Gene_ID
Genes (905): ABCA12, ABCA5, ABCB5, ABCC2, ABCD3, ABCG2, ABHD13, ABHD6, ABRACL, ACADM, ACADSB, ACBD3, ACBD5, ACP5, ACSL3, ACSM3, ACSS1, ACSS3, ADAM22, ADAM23, ADGRB1, ADGRE2, ADGRL2, AFG1L, AGL, AGXT2, AJAP1, AK3, AK9, AKAP7, AKIRIN1, AKR1B10, AKR1B15, AKR1C1, AKR1C2, AKR1C3, ALDH1A1, ALDH1L1, ALDH5A1, ALDH8A1, ALG10, ALG10B, ALS2, AMACR, AMBP, AMDHD2, AMN1, ANGPT1, ANGPTL2, ANK2, ANKFY1, ANKRD10, ANKRD30B, ANO5, ANXA10, ANXA13, ANXA4, AP1AR, AP3S1, APBB1IP, APIP, APPBP2, APPL1, AQP11, AQP3, AQP9, ARHGAP28, ARHGEF6, ARL13B, ARL6, ARPIN, ASAH1, ASTE1, ATF1, ATF2, ATG10, ATG2B, ATP10D, ATP13A3, ATP1B1, ATP6V0D2, ATP6V1A, ATP6V1C1, ATP6V1F, ATP6V1G1, ATP7A, ATRNL1, ATXN3, B3GNT2, B3GNT5, B4GALT1, BAALC, BBIP1, BCAT1, BCAT2, BCCIP, BCL2, BDKRB2, BEST1, BET1, BEX4, BHLHE41, BIRC5, BKGD, BMERB1, BMP2K, BNIP3L, BORCS7, BPGM, BPNT2, BRI3, BRWD3, BTBD3, C10orf90, C14orf132, C17orf58, C1D, C1QTNF3, C1R, C1S, C1orf21, C21orf91, C2orf72, C3AR1, C4orf33, C4orf36, C4orf46, C5orf22, CAB39L, CACNA2D1, CACNB4, CALCRL, CAMK2D, CAMK2N1, CAPN3, CAPZA2, CARS2, CASD1, CAST, CATSPERG, CBR4, CCDC30, CCN3, CCN5, CCPG1, CD164, CD22, CD302, CD55, CD63, CD9, CDC73, CDCA7L, CDK4, CDKL2, CEND1, CENPK, CENPP, CEP126, CEP19, CEP20, CERKL, CERS4, CFAP20DC, CFAP36, CFH, CHIC2, CHL1, CHMP2B, CHN2, CHORDC1, CHPT1, CIMAP3, CIPC, CISD2, CLCN4, CLCN5, CLDN12, CLDN2, CLDND1, CLEC2B, CLGN, CLU, CNNM1, CNTN6, COL28A1, COMMD8, COX20, CPEB1, CPVL, CR1L, CRACD, CREBL2, CREBRF, CREG1, CRISPLD1, CRYM, CSGALNACT2, CSTB, CTBS, CTNS, CTSA, CTSH, CTSK, CTSL, CUL4A, CXCL14, CYBRD1, CYP27A1, CYP2C9, CYP2U1, CYP4F11, DAAM1, DBI, DCAF17, DCK, DCLK1, DDT, DEFB1, DENND10, DIPK2A, DLG1, DLGAP1, DLL1, DMBX1, DNAAF11, DNAH12, DNTT, DOCK11, DOK5, DPP4, DPP7, DPY19L3, DRAM1, DSCC1, DTNA, DUSP19, DVL2, DYNC2H1, ECM1, EEA1, EEIG1, EEPD1, EFEMP1, EGFLAM, EIF4E3, EIF5A2, ELOVL4, ELOVL7, ENDOD1, ENO2, ENOPH1, ENPP3, ENPP4, ENPP5, ENTPD1, EPAS1, EPB41L4A, EPHA5, ESRRG, ETFRF1, EVI2A, EXOC6, F2RL1, F3, FAM114A1, FAM151B, FAM171B, FAM174B, FAM76A, FAM76B, FAM81A, FAM8A1, FAR1, FAT2, FBXO25, FBXO32, FBXO4, FCGR2A, FGA, FGF2, FKTN, FLCN, FMN1, FNIP1, FNIP2, FOXC1, FOXP2, FOXQ1, FREM2, FRRS1, FSTL4, FUT9, FYN, FZD1, GAB1, GALM, GAREM2, GCKR, GCLM, GCNT3, GDA, GEM, GFM1, GK, GLA, GLI1, GLMP, GLRX, GLT8D2, GM2A, GMCL1, GNAZ, GNPDA1, GNPTAB, GNS, GPNMB, GPR137B, GPR143, GPR146, GPR160, GPRASP3, GPRC5A, GPRIN3, GPX3, GREB1, GRN, GSAP, GSR, GSTM4, GTF2H2, GUCY1A1, GUCY1B1, GULP1, GXYLT1, HABP2, HBP1, HCFC1R1, HDDC2, HEXA, HEXB, HGD, HIF1A, HINT3, HLF, HMOX1, HNF4G, HNRNPF, HNRNPH2, HNRNPLL, HOGA1, HOOK1, HRH1, HRK, HS1BP3, HSBP1L1, HSD17B14, HSD3B7, HTRA1, HYCC2, ICA1L, IDH3A, IDI1, IDS, IER3IP1, IFI16, IFIT2, IFT80, IGSF1, IKZF5, IL1R1, IMPA2, INSIG2, INSR, IP6K3, IQUB, IREB2, IRF5, ITGAX, ITGB3, ITM2B, ITPR1, JPH1, KANSL1L, KATNAL2, KCNJ15, KCNK1, KCNS3, KCNV1, KCTD12, KCTD5, KEL, KIAA0319, KLHL12, KLHL24, KLHL4, KRT222, LACTB2, LAMA1, LAMP1, LAMP2, LAMTOR3, LCOR, LEF1, LEPROTL1, LGALS8, LIFR, LIMA1, LIMCH1, LIN7A, LIN7C, LMBRD1, LNPK, LONRF2, LRAT, LRCH2, LRRC37B, LRRC58, LSM3, LSM5, LSS, LXN, LY96, LYPD6, LYRM2, LYSET, LZIC, M6PR, MAF, MAGI2, MAN1A1, MAP1A, MAP2K6, MAP3K12, MAP9, MAPDA, MAPK3, MAPRE2, MAPT, MARCHF8, MBLAC2, MBNL3, MBOAT2, MBP, MCCC1, MCF2L, MCOLN1, MCOLN3, MCTP1, ME1, MED21, MEGF11, MERTK, MET, METTL21A, MFSD1, MFSD6, MGST2, MGST3, MIB1, MICU3, MIGA1, MIMS1, MINDY3, MLLT10, MLPH, MME, MMGT1, MMP1, MMP7, MNS1, MOB1A, MOB1B, MOB4, MOSPD1, MOSPD2, MPP7, MRPL35, MSH6, MSI2, MT1F, MT1X, MTFMT, MTPAP, MTRR, MTURN, MYLK, MZT1, NAB2, NAGLU, NAP1L2, NCALD, NCR3LG1, NDRG4, NEIL3, NEMP2, NEU1, NHERF1, NHLRC3, NIPA1, NIPAL4, NIPSNAP2, NME5, NNT, NOX4, NPC1, NPC2, NPFFR2, NPY1R, NPY5R, NR1H4, NR3C2, NSL1, NSMAF, NTAN1, NUDT21, NXPE3, NXT2, OGDHL, OLFML3, OSBPL1A, OSCP1, OSGIN2, OSTM1, OTUD1, OXCT1, P2RX4, PANK3, PAQR3, PAQR5, PARD6B, PBK, PCGF5, PDE4D, PDGFD, PDHX, PDIA6, PDIK1L, PDK3, PDK4, PECR, PELI2, PEPD, PEX11A, PFKFB2, PGAP4, PGGT1B, PHACTR1, PHC3, PHEX, PHF7, PIK3AP1, PIM1, PIP4P2, PIP5K1B, PIR, PKD2, PKDCC, PLA1A, PLA2G4A, PLA2R1, PLAAT3, PLAAT4, PLBD1, PLCD4, PLD1, PLEKHH2, PLEKHM1, PLEKHO2, PLOD2, PLPPR5, PNLIPRP3, POLR2M, POMP, POPDC3, PPARGC1A, PPFIBP2, PPIC, PPIF, PPM1H, PPP1CC, PPP1R1A, PPP1R9A, PPP2R2B, PPT1, PRDX3, PRELID3B, PRKAR2B, PRKCH, PRKG1, PROS1, PRR5L, PRRG4, PRXL2C, PSG1, PSG3, PSG5, PSMG1, PTEN, PTGER2, PTGES, PTGR1, PTGS2, PTH2R, PTPN11, PTPRJ, PTPRR, PURG, PXYLP1, PYGO1, RAB10, RAB15, RAB27B, RAB2A, RAB31, RAB32, RAB33B, RAB38, RAB3IL1, RAB7A, RABL2B, RAD51B, RAP2A, RAP2C, RARB, RASSF6, RAVER2, RBBP4, RBM47, RCBTB1, RCN2, RENBP, REPS2, REST, RGL1, RGS14, RGS17, RHOQ, RIMOC1, RIT1, RMC1, RNASEL, RND3, RNF103, RNF130, RNF5, RNFT2, RNLS, RNMT, RORC, RPP25, RPS6KA3, RRAGC, RRAGD, RUFY3, SALL1, SAMD5, SAMD8, SAT1, SAT2, SC5D, SCAMP1, SCARB2, SCD5, SCIN, SCOC, SCPEP1, SCRN3, SDCBP, SDHD, SEC23B, SEC61A2, SEMA3F, SEPHS2, SESN3, SETDB2, SFRP4, SGPP1, SH3BP5, SHISA4, SIGLEC9, SKAP2, SKIC3, SLBP, SLC11A2, SLC12A2, SLC15A4, SLC16A10, SLC16A12, SLC16A7, SLC17A3, SLC18B1, SLC19A2, SLC19A3, SLC22A15, SLC22A23, SLC23A1, SLC25A14, SLC25A16, SLC25A33, SLC2A13, SLC2A2, SLC2A3, SLC30A4, SLC30A7, SLC30A9, SLC34A1, SLC35A3, SLC35F5, SLC36A1, SLC38A6, SLC39A1, SLC39A11, SLC3A1, SLC41A2, SLC43A3, SLC44A5, SLC46A3, SLC47A1, SLC49A4, SLC4A10, SLC4A4, SLC66A3, SLC6A12, SLC6A15, SLC6A6, SLC6A8, SLC7A7, SLCO4C1, SLITRK4, SMIM10, SMIM14, SMIM30, SMPDL3A, SMTNL2, SNAPC1, SNX10, SNX13, SNX18, SNX2, SNX30, SNX8, SOAT1, SOX6, SP140, SPART, SPATA12, SPATA13, SPATA6, SPATA7, SPG21, SPINK13, SPP1, SPRING1, SPSB1, SPTLC3, SQSTM1, SRPX, SRPX2, ST3GAL4, ST3GAL6, ST8SIA4, STAM, STARD4, STAT2, STEAP2, STK3, STK33, STOM, STRIP2, STUM, STX12, STX7, SUCLA2, SUCNR1, SUDS3, SULT1A1, SULT1A2, SULT1C2, SUSD4, SV2B, SYPL1, SYT11, SYT13, TBCA, TCEAL1, TCN2, TCP11L2, TDP2, TFE3, TFEC, TGFBR3, THAP5, THOC7, THUMPD3, TIMM10B, TLCD4, TLR3, TM4SF19, TMED7, TMEM106B, TMEM140, TMEM144, TMEM150C, TMEM170B, TMEM192, TMEM200A, TMEM255A, TMEM273, TMEM33, TMEM37, TMEM38B, TMEM65, TMEM67, TMEM68, TMEM86A, TMEM87B, TMT1A, TMT1B, TMTC1, TMTC2, TMTC3, TNFAIP6, TNFAIP8, TNFRSF14, TNFSF10, TNFSF13B, TNIK, TOB1, TOMM20, TOP2B, TP53INP1, TPD52, TPP1, TRAM1, TRAPPC2L, TRIM69, TRMT1L, TRPM7, TRUB1, TSNAX, TSPAN12, TSPAN6, TTC39A, TTC39B, TTC8, TTLL6, TUB, TUSC3, TVP23B, TWSG1, TXN, TXNDC16, UAP1L1, UBE2B, UBE2D1, UBE2L6, UBE2Q1, UBE2R2, UBE2W, UBTD2, UFL1, UFM1, UGDH, UGT2A3, UGT3A2, UGT8, ULBP2, USP46, USP51, UST, UVRAG, VAT1, VAV3, VEGFB, VPS41, VWA5A, WASHC2C, WASHC5, WBP2, WDFY1, WDR11, WDR19, WDR72, WDSUB1, XKR9, XTBD1, YIPF6, ZCCHC9, ZDHHC13, ZDHHC21, ZDHHC7, ZEB2, ZNF114, ZNF214, ZNF25, ZNF365, ZNF382, ZNF487, ZNF641, ZNF680, ZNF704, ZNF770, ZNRF2, ZZZ3

Column: 44321_2025_221_MOESM3_ESM.xlsx-Up_UOK120-Gene_name
Genes (241): A1CF, ACKR3, ADAMTS5, ADM2, AGRN, AHRR, ALDH1A3, ANGPTL4, ANKRD33B, ANXA3, AOX1, AP3B2, ARHGAP19, ARHGEF16, ARID3B, ARVCF, ASB2, ATP13A2, B3GALT4, BAIAP2L1, BHLHA15, BICDL1, BMP2, BSN, C1QL4, C1orf35, C6orf141, CAMSAP3, CAPN15, CARMIL2, CASZ1, CBS, CBX2, CCDC102A, CCDC85A, CCDC85B, CCDC88C, CDC34, CDC42BPG, CDC42EP2, CDH4, CEACAM19, CELSR3, CEMIP, CGB8, CHAC1, CHPF, CHRNA10, CHRNB2, CHTF18, CKMT1A, CMKLR2, COL13A1, COL17A1, COL18A1, COL1A2, COL5A1, CPLX1, CRABP2, CRIP2, CROCC, CYP1A1, DGAT2, DISP2, DKK1, DLG4, DOHH, DOT1L, DPF3, DPYSL4, DVL1, EDN1, EDN2, EEF1A2, EHD1, ENOX1, EPPK1, EREG, F12, FAM43A, FBLL1, FBN1, FBRSL1, FBXL15, FGFBP1, FIBCD1, FLRT2, FSCN1, GABBR2, GADD45B, GDPD5, GNG4, GOLGA7B, GPRIN2, GSG1, HDGFL2, HELZ2, HIC2, HID1, HS3ST3B1, INAVA, ISG15, JSRP1, JUNB, JUP, KCNK3, KCNK6, KIT, KLF4, KPTN, KRT15, KRT18, KRT19, KRT7, KRT8, KRT80, KRTAP2-3, LENG9, LIMD2, LLGL2, LMCD1, LOXL1, LRRN4, LTBP4, MAD1L1, MAPK11, MAPK8IP2, MARCHF4, MARCKSL1, MDGA1, MEST, MEX3D, MGAT5B, MIB2, MMP24, MN1, MRPL12, MXRA8, MYCBP, MYPN, N4BP3, NALF2, NAPRT, NCEH1, NEDD9, NICOL1, NME3, NPDC1, NPY4R, NR5A2, OBSCN, ODAPH, OGFR, P2RY11, PCLO, PIEZO1, PLAT, PLEC, PLEKHN1, PLPP2, PLXNA4, PODXL2, POU5F1, PPFIA3, PPL, PPM1E, PPP1R13L, PPP1R16A, PRKCZ, PRMT2IP, PROB1, PSKH1, PTPN22, PTPRH, PTPRU, PTX3, RAB24, RAB39A, RAB3B, RAC2, RASSF7, RAVER1, REXO1, RHOF, RIN1, RIPK4, RP1, RTKN2, RTN2, RUNDC3A, RYR2, SCG2, SCRIB, SEMA5A, SEMA7A, SERPINB7, SEZ6L2, SH2D3A, SH3TC1, SLC22A1, SLC35F3, SLC6A9, SLIT2, SNAP25, SPINT2, SPIRE2, SPTBN5, STC2, STMN3, SYCE1L, SYP, SYT12, TBX3, TEDC1, TEPSIN, TGM2, TIGD5, TMEM184A, TMEM198, TMEM52B, TNFRSF25, TNNT1, TNRC18, TPGS1, TPM2, TRIM55, TRIM67, TSPAN11, UCN, UNC13A, UNC5A, UNC5B, ZBTB17, ZFPM1, ZGPAT, ZNF414, ZNF469, ZNF579, ZNF628, ZNF783, ZNF837

Column: 44321_2025_221_MOESM3_ESM.xlsx-Up_UOK120-Ensembl_Gene_ID
Genes (240): A1CF, ACKR3, ADAMTS5, ADM2, AGRN, AHRR, ALDH1A3, ANGPTL4, ANKRD33B, ANXA3, AOX1, AP3B2, ARHGAP19, ARHGEF16, ARID3B, ARVCF, ASB2, ATP13A2, B3GALT4, BAIAP2L1, BHLHA15, BICDL1, BMP2, BSN, C1QL4, C1orf35, C6orf141, CAMSAP3, CAPN15, CARMIL2, CASZ1, CBS, CBX2, CCDC102A, CCDC85A, CCDC85B, CCDC88C, CDC34, CDC42BPG, CDC42EP2, CDH4, CEACAM19, CELSR3, CEMIP, CEP131, CGB8, CHAC1, CHPF, CHRNA10, CHRNB2, CHTF18, CKMT1A, CMKLR2, COL13A1, COL17A1, COL18A1, COL1A2, COL5A1, CPLX1, CRABP2, CRIP2, CROCC, CYP1A1, DGAT2, DISP2, DKK1, DLG4, DOHH, DOT1L, DPF3, DPYSL4, DVL1, EDN1, EDN2, EEF1A2, EHD1, ENOX1, EREG, F12, FAM43A, FBLL1, FBN1, FBRSL1, FBXL15, FGFBP1, FIBCD1, FLRT2, FSCN1, GABBR2, GADD45B, GDPD5, GNG4, GOLGA7B, GPRIN2, GSG1, HDGFL2, HELZ2, HIC2, HID1, HS3ST3B1, INAVA, ISG15, JSRP1, JUNB, JUP, KCNK3, KCNK6, KIT, KLF4, KPTN, KRT15, KRT18, KRT19, KRT7, KRT8, KRT80, KRTAP2-3, LIMD2, LLGL2, LMCD1, LOXL1, LRRN4, LTBP4, MAD1L1, MAPK11, MAPK8IP2, MARCHF4, MARCKSL1, MDGA1, MEST, MEX3D, MGAT5B, MIB2, MMP24, MN1, MRPL12, MXRA8, MYCBP, MYPN, N4BP3, NALF2, NAPRT, NCEH1, NEDD9, NICOL1, NME3, NPDC1, NPY4R, NR5A2, OBSCN, ODAPH, OGFR, P2RY11, PCLO, PIEZO1, PLAT, PLEC, PLEKHN1, PLPP2, PLXNA4, PODXL2, POU5F1, PPFIA3, PPL, PPM1E, PPP1R13L, PPP1R16A, PRKCZ, PRMT2IP, PROB1, PSKH1, PTPN22, PTPRH, PTPRU, PTX3, RAB24, RAB39A, RAB3B, RAC2, RASSF7, RAVER1, REXO1, RHOF, RIN1, RIPK4, RP1, RTKN2, RTN2, RUNDC3A, RYR2, SCG2, SCRIB, SEMA5A, SEMA7A, SERPINB7, SEZ6L2, SH2D3A, SH3TC1, SLC22A1, SLC35F3, SLC6A9, SLIT2, SNAP25, SPINT2, SPIRE2, SPTBN5, STC2, STMN3, SYCE1L, SYP, SYT12, TBX3, TEDC1, TEPSIN, TGM2, TIGD5, TMEM184A, TMEM198, TMEM52B, TNFRSF25, TNNT1, TNRC18, TPGS1, TPM2, TRIM55, TRIM67, TSPAN11, UCN, UNC13A, UNC5A, UNC5B, ZBTB17, ZFPM1, ZGPAT, ZNF414, ZNF469, ZNF579, ZNF628, ZNF783, ZNF837
